Source: Rummagene, which extracts columns of genes from supplementary tables. Genes are given as human symbols even where the study used another organism, and not in the table's order.

Genes (8): ATP6V1C1 CES1 CIZ1 GABRB1 GNG7 KCNQ2 LIAS USP7
Column: ADB-30-e70108.nxml-TABLE_1-Gene

Genes (1533): A2M AADAC AAMP AANAT ABAT ABCA13 ABCB1 ABCC4 ABCC8 ABHD8 ABI1 ACAA1 ACAD8 ACAP3 ACKR4 ACO1 ACOT12 ACOT2 ACOT7 ACOX1 ACP2 ACP6 ACRV1 ACSL3 ACSM3 ACTB ACTL8 ACTN2 ADAM10 ADARB1 ADCY2 ADCY4 ADCY5 ADCY6 ADCY8 ADCYAP1 ADD3 ADGRG1 ADH6 ADM ADNP ADRA1B ADRB1 ADRB2 ADSL ADSS2 AFF1 AFP AGPAT5 AGR2 AGR3 AGRN AGT AGTPBP1 AHR AIF1L AIP AIRE AK1 AKR1B1 ALAD ALB ALDH1A2 ALDH2 ALDOC ALOX12B ALOXE3 ALPI ALX4 AMFR AMPH ANK1 ANK3 ANKRD22 ANKRD45 ANKS1B ANLN ANXA1 ANXA3 AP2S1 APAF1 APBB1 APOA2 APOD APOE APP AQP1 AQP4 AQR ARC ARF1 ARF3 ARF4 ARHGAP24 ARHGAP29 ARHGAP36 ARHGAP39 ARHGDIA ARHGDIB ARHGDIG ARL2 ARL4D ARRB2 ART3 ASAH1 ASAP1 ASCL3 ASGR1 ASGR2 ATF6 ATG13 ATP1A1 ATP1A3 ATP1B1 ATP1B2 ATP1B3 ATP2B1 ATP5F1A ATP5F1B ATP5MC3 ATP5PO ATP6V0A2 ATP6V1B2 ATP6V1E1 ATXN1 ATXN10 ATXN3 AXIN2 B3GAT1 B4GALNT1 B4GALT1 B4GALT3 BANK1 BAX BBLN BCHE BCL11B BCL2 BCL2L1 BCL2L11 BCL9 BDNF BHLHE23 BID BIN1 BLNK BMP5 BMP7 BNIP3 BRD3 BRINP3 BRMS1L BSCL2 BTRC BZW2 C1QBP C1orf116 C1orf94 C4BPB C5 CA2 CACNA1A CACNA1D CACNG1 CALCA CAMK2A CAMK4 CAMKV CAMP CANT1 CANX CAP2 CAPN13 CAPN2 CAPN3 CAPNS1 CAPRIN1 CAPZB CARHSP1 CARTPT CASK CASP2 CASP3 CASP4 CBL CBX2 CCDC3 CCDC62 CCDC90B CCK CCKBR CCL17 CCL2 CCN2 CCND1 CCNK CCNL2 CCPG1 CCR1 CCR4 CCR5 CCR6 CCS CD300A CD300C CD300E CD300LB CD33 CD38 CD3D CD3E CD3G CD44 CD55 CD7 CD82 CDC14A CDC42EP2 CDC50A CDH1 CDH17 CDH18 CDK5 CDK5R1 CDKN1A CEBPB CEBPD CEBPG CEP112 CERCAM CERS1 CES2 CETN2 CFP CHCHD7 CHMP2A CHN2 CHPF CHRNA1 CHRNA3 CHRNA4 CHRNB2 CHRND CHRNE CHRNG CHST9 CHURC1 CISD1 CKB CLCN3 CLCN4 CLDN5 CLDN7 CLEC3B CLIC4 CLINT1 CLK1 CLOCK CLPTM1 CLTB CLTC CLU CMPK2 CNBP CNKSR2 CNNM2 CNP CNR1 CNR2 CNTN4 CNTN6 COA4 COCH COL12A1 COL1A2 COL4A1 COL6A1 COL7A1 COPS2 COPS3 COPS4 COPZ1 COQ3 CORO1A CORT COX6C COX7A1 COX7A2 COX7B CPD CPE CPN1 CPS1 CPSF4 CPT1A CPT2 CPTP CRABP1 CRABP2 CRB1 CREB1 CREBBP CREM CRMP1 CRTAM CRY1 CRY2 CRYAA CRYAB CRYBB2 CRYM CSK CSRP1 CSRP3 CST3 CST6 CSTA CSTB CTBP2 CTDSP2 CTLA4 CTNNB1 CTNND2 CTSL CTTN CTXN1 CUL2 CUL4B CUX2 CX3CL1 CXCL10 CXCL12 CXCL6 CXCL9 CXCR4 CYBA CYCS CYP2A6 CYP51A1 CYP8B1 DAPK1 DAPK3 DAZAP2 DBH DBP DCAF16 DCHS1 DCN DCUN1D3 DDHD2 DDIT4 DDIT4L DDX3X DDX5 DDX6 DEDD DEFB1 DEK DGKB DIPK2A DIS3L DKK2 DLD DLG2 DLG4 DLGAP3 DLGAP5 DLK1 DLX1 DMC1 DNAJB1 DNAJB14 DNASE1L3 DNM1L DNPH1 DNTTIP2 DOK6 DPF2 DPM1 DPP4 DPYSL2 DRD1 DRD2 DRD3 DSC2 DUSP26 DUSP4 DUSP5 DUSP6 DUT DYNC1I1 DYNLL1 DYNLL2 E2F7 E2F8 E4F1 EBI3 EDIL3 EEF1G EFEMP1 EFNB3 EGFR EGLN3 EGR1 EGR2 EGR4 EHBP1 EHD1 EHF EHMT1 EIF1AY EIF2B1 EIF2B4 EIF4E EIF4EBP1 EIF5A ELAVL4 ELK3 ELOC ELOVL2 ELOVL3 EML1 EMP1 ENO1 ENO2 ENO3 ENPP2 ENPP5 ENPP6 EPB41L4B EPHA4 EPHB1 EPHX1 EPX EQTN ERBB3 ERI2 ERRFI1 ERVFRD-1 ESR1 ETFA ETV5 EXOSC10 EYA1 FAAH FABP1 FABP3 FABP5 FABP7 FAIM2 FAM107A FAM162A FAM184B FAM219B FAM53A FASLG FCAMR FCHO1 FDFT1 FERD3L FEZ1 FGF2 FGL1 FHOD3 FIGN FKBP5 FKTN FLI1 FMO1 FMO3 FN1 FNTA FOS FOSB FOSL1 FOSL2 FOXB1 FOXB2 FOXD2 FOXG1 FOXP1 FPR3 FRRS1L FRZB FSCN1 FTH1 FXYD7 FYN FZD9 GAA GABBR2 GABPA GABRA1 GABRA2 GABRA4 GABRB1 GABRB2 GABRG1 GABRG2 GAD1 GAD2 GADD45A GADD45G GAL GALC GALNT8 GALR2 GAP43 GAPDH GAR1 GARS1 GAS1 GATA6 GATM GCH1 GCLC GCLM GCM1 GDA GDNF GEM GEMIN4 GFAP GJA1 GJA4 GJA5 GJB2 GJB3 GJB4 GJB5 GJD2 GK2 GKN1 GLB1L2 GLB1L3 GLOD4 GLRX GLT6D1 GLTP GLUD1 GLUL GNA11 GNA14 GNAI1 GNAI2 GNAO1 GNAQ GNAT2 GNB1 GNB5 GNG3 GNPDA2 GNRH1 GOLIM4 GORASP1 GOSR1 GOT1 GPD1L GPD2 GPM6A GPM6B GPR37 GPR50 GPR87 GPX1 GPX4 GRB2 GRIA1 GRIA2 GRIA4 GRID1 GRIK1 GRIK5 GRIN1 GRIN2A GRIN2C GRIN2D GRINA GRIP1 GRK2 GRK6 GRM2 GRM5 GSC GSS GSTA2 GSTA5 GSTCD GSTM4 GSTM5 GSTP1 GTF2H3 GUCY2D GUF1 GZF1 H2AX HAL HAO1 HAP1 HARS1 HBA1 HBA2 HBD HCN2 HDHD2 HEATR1 HES1 HES7 HEXA HGS HHEX HHLA1 HIF1A HINT1 HLA-DRB5 HMGA1 HMGB3 HMGCR HMHB1 HMMR HMOX1 HNRNPA2B1 HNRNPDL HNRNPH2 HOMER1 HOMER2 HOXA9 HOXB1 HOXB2 HOXB3 HOXB4 HOXB5 HOXB6 HOXB7 HOXB8 HOXB9 HP HPCAL1 HPS5 HRH4 HSP90AB1 HSPA13 HSPA2 HSPA4 HSPA5 HSPA8 HSPB1 HSPB2 HSPB3 HSPD1 HSPH1 HTR1B HTR1F HTR2A HTR2C HTR7 HTRA1 ICAM4 ID2 IFI16 IFITM3 IFT88 IGDCC3 IGF1 IGF1R IGF2 IGFBP2 IGHMBP2 IKBKB IKZF1 IL10RA IL12B IL16 IL18 IL1R1 IL5RA IL6R IL7 IMPACT INA INCENP INSL3 INTS11 INTS12 INVS IPMK IPO11 IREB2 IRF9 IST1 ITGA6 ITGB1 ITGB1BP1 ITGB1BP2 ITGB2 ITGB6 ITM2A ITPKA ITPKB JADE2 JAK2 JMJD6 JPT1 JUN JUNB JUP KALRN KAT14 KAT2B KCMF1 KCNA1 KCNB1 KCNC1 KCNC2 KCND2 KCNE3 KCNG1 KCNH5 KCNJ10 KCNJ11 KCNJ6 KCNK12 KCNMA1 KCNS1 KDM4A KL KLC2 KLF10 KLF15 KLF4 KLF9 KLK6 KLRG1 KMO KMT2A KMT2E KMT5A KPNA1 KRR1 KRT18 KRT6C LAMA3 LAMB1 LAMP1 LAMP2 LANCL1 LBP LCN1 LDB2 LDHA LDHB LECT2 LGALSL LIG3 LIMK1 LIN7A LINGO2 LIPC LMO2 LMO3 LPAR1 LPIN1 LPO LPXN LRCH4 LRP4 LRRN1 LRSAM1 LSM11 LSP1 LTBP3 LTF LUM LUZP1 LYRM1 LYZ MAD1L1 MAFF MAFG MAG MAL MAL2 MAN2A1 MAOA MAOB MAP1A MAP1B MAP2 MAP2K1 MAP4 MAPK1 MAPK10 MAPK14 MAPK3 MAPK6 MAPK8 MAPK9 MAPRE3 MARCHF7 MAST2 MBP MC4R MCF2L MCTP2 MDH1 MDH2 MDK MECOM MED12L MED28 MEF2C MEIS1 MEOX2 MFSD2A MGMT MGP MICAL2 MIOS MIPOL1 MIS18BP1 MITF MKS1 MLC1 MME MMP14 MOB2 MOBP MOCS3 MPDZ MPHOSPH8 MPL MPO MPZ MPZL2 MRM3 MRPL17 MRPL23 MRPL48 MRPS2 MRPS23 MS4A1 MST1 MT1X MT2A MT3 MT4 MTARC2 MTG2 MUC15 MUS81 MYCL MYD88 MYL1 MYL3 MYO5A MYO6 MYT1L MZF1 N4BP2 NAA15 NACC1 NACC2 NAPA NAPB NCAM1 NCKAP1 NCS1 NDRG1 NDRG2 NDST1 NDUFAB1 NDUFS4 NDUFV2 NEDD4 NEDD4L NEFH NEFL NEFM NEGR1 NEK2 NEK3 NEK6 NEK7 NELL2 NET1 NETO2 NF1 NFASC NFIA NFIB NFKB1 NFKBIA NFX1 NIBAN2 NINJ2 NIT1 NKTR NKX2-1 NKX2-2 NNAT NNMT NOG NOVA1 NPAS2 NPAS3 NPHP3 NPTX1 NPTX2 NPTXR NPY NR1I3 NR2F1 NR3C1 NR4A1 NR4A2 NR4A3 NR5A1 NRCAM NRGN NRIP1 NRP1 NSDHL NSMAF NSUN7 NT5M NTF3 NTRK2 NTRK3 NTSR1 NTSR2 NUCKS1 NUCLEOLIN NUDT3 NUDT4 NUP58 NXT1 OAT OBP2A ODC1 OLFM1 OMG ONECUT1 OPRD1 OPRK1 OPRM1 OR10V1 OR4D1 OR4D2 OR4F15 OR4F6 OR5AK2 OSBP OSBPL1A OTUB1 OXT P2RY12 P2RY13 P2RY14 P4HA1 PAEP PAFAH1B1 PAK3 PAM PARK7 PARP4 PATL1 PAX5 PAX8 PBX3 PBXIP1 PC PCK1 PCM1 PCP4 PCSK1N PCSK2 PCSK5 PCSK6 PCSK7 PDC PDE1B PDE1C PDE4A PDE4D PDE6G PDHB PDIA3 PDIA6 PDK4 PDP1 PDPK1 PDXK PDYN PEBP1 PELI2 PENK PER1 PER2 PER3 PFDN2 PFKFB2 PFKP PFN1 PGK1 PGLYRP1 PGM2L1 PHB2 PHLDB1 PHPT1 PHTF1 PI3 PI4K2A PI4KA PIBF1 PIERCE1 PIGH PIGR PIK3IP1 PIPOX PITPNM1 PITPNM2 PJA2 PKD2L2 PKM PKP4 PLA2G1B PLAAT3 PLAC8 PLAU PLCB1 PLCE1 PLCG1 PLD2 PLD3 PLEKHF1 PLIN2 PLK1 PLLP PLP1 PLPBP PLPP1 PLPP2 PLSCR3 PMEPA1 PML PMP2 PMP22 PNN PNP POLB POLD2 POLR2A POLR2M POP4 POSTN PPAN PPARGC1A PPM1B PPM1G PPME1 PPP1CA PPP1CB PPP1CC PPP1R14C PPP1R1A PPP1R1B PPP1R2 PPP1R26 PPP2CA PPP2CB PPP2R2C PPP2R5C PPP3CA PPP3CB PPP3R2 PQBP1 PRDX2 PRDX5 PRDX6 PRG3 PRKACB PRKAR1A PRKAR1B PRKCA PRKCE PRKCG PRKCZ PRKG2 PRLHR PRODH PROK2 PRRX1 PSAP PSMA4 PSMB2 PSMB4 PSMB6 PSMB7 PSMD11 PSME4 PTAFR PTCH2 PTF1A PTGDS PTGS2 PTK2 PTK2B PTN PTP4A1 PTPA PTPRA PTPRN PTPRU PTTG1IP PURA PWWP3A PYGM PZP QDPR RAB11B RAB27A RAB31 RAB33A RAB3A RAB3B RAB3IP RAB6A RAC2 RACK1 RAD23B RAD51 RAD51C RAF1 RAN RAP1B RAPGEFL1 RASA2 RASAL1 RASGRP1 RB1 RBM45 RBP2 RBP4 RCAN2 RETREG2 REXO5 RFLNB RFNG RFTN1 RGS12 RGS3 RGS4 RGS9 RHOBTB3 RHOU RILPL1 RILPL2 RIMS3 RNASEK RNF111 RNF125 RNF213 ROPN1L RP1 RPIA RPL12 RPL14 RPL23A RPL27A RPL28 RPL3 RPL30 RPLP0 RPN2 RPRM RPS10 RPS15A RPS28 RPS29 RPS6KA5 RPS6KB2 RPSA RRM2 RRS1 RTN1 RUNX2 RXRG RYK RYR3 S100A5 S1PR2 S1PR3 SAMHD1 SBNO1 SCARB1 SCG2 SCG3 SCMH1 SCN11A SCN1B SCN2B SCN4B SCN5A SCN8A SDC2 SEC31A SECISBP2 SELENOP SEMA3C SEMA6B SEMG1 SEMG2 SEPTIN4 SEPTIN8 SERPINI2 SERTAD3 SESN1 SESN2 SEZ6 SEZ6L SF3B1 SF3B4 SFMBT1 SFPQ SFRP1 SFTPB SGCB SGCE SGK1 SGK3 SH2B3 SH2D1B SH2D5 SHROOM3 SIGMAR1 SIPA1 SIRPA SLC10A1 SLC12A3 SLC14A1 SLC17A1 SLC1A2 SLC1A3 SLC22A6 SLC25A37 SLC25A46 SLC2A1 SLC2A2 SLC2A8 SLC30A1 SLC30A4 SLC30A5 SLC32A1 SLC35B1 SLC35B4 SLC3A2 SLC40A1 SLC4A2 SLC4A3 SLC4A7 SLC5A12 SLC6A1 SLC6A2 SLC6A4 SLCO1A2 SLN SLPI SLX9 SMARCD1 SMIM12 SMIM29 SMPD2 SMPDL3A SNCA SNCB SNCG SNRNP35 SNX18 SNX27 SNX5 SOAT1 SOD1 SOX1 SOX10 SOX2 SOX9 SPARC SPATA46 SPG21 SPIN1 SPOCK1 SPOCK2 SPP1 SPSB1 SPTBN1 SPTBN2 SRSF1 SRSF10 SRSF6 SRSF7 SSR4 SSTR1 SSTR2 SSX2IP ST13 ST14 ST18 ST3GAL6 ST6GALNAC5 ST8SIA3 STK25 STMN1 STMN2 STX1A STX1B STX3 STXBP2 SUCLG1 SUCLG2 SUFU SULT1A1 SULT1A2 SUMO3 SUPT4H1 SV2B SVOP SYK SYN1 SYN2 SYNM SYP SYT1 SYT11 SYT16 SYT17 SYT3 SYT4 SYT5 SYT6 TAC1 TAC3 TACR1 TACSTD2 TAF7 TAGLN3 TALDO1 TBR1 TBX10 TBX15 TBX2 TBX4 TBXT TCEAL8 TCF12 TCL1A TCTN2 TENM2 TF TFAM TFAP2B TFAP4 TFPI2 TFRC TGFB1 TGFBR3 TH THBS1 THG1L THRB THY1 THYN1 TIAM1 TIMM10B TIMP1 TIMP2 TIMP3 TIMP4 TIPIN TJP2 TKT TLCD3A TLK2 TLL2 TM9SF2 TMA16 TMC1 TMED10 TMED7 TMEM259 TMOD2 TMOD3 TMPO TMPRSS2 TMPRSS4 TMSB10 TMX1 TNC TNFRSF12A TNFRSF21 TNFRSF9 TNIK TNNC1 TNNI1 TNNT1 TNNT2 TNNT3 TOB1 TOMM70 TP53 TP53BP2 TP53INP1 TP53INP2 TPH1 TPI1 TPM1 TPM2 TPT1 TRA2A TRABD2A TRAF3 TRAPPC1 TRAPPC13 TRH TRIB2 TRIM13 TRIM28 TRIM59 TRIP10 TRIT1 TRNT1 TSPAN13 TSPAN5 TSPOAP1 TTR TUBA1A TUBA3C TUBA3D TUBA4A TUBB2B TUBGCP2 TUBGCP4 TULP1 TULP4 TWIST1 TWNK TXN TXNIP TXNL4A TXNRD3 TYR UBA52 UBALD1 UBC UBE2D1 UBE2D3 UBE2I UBE2J1 UBE2J2 UBE2M UBE2N UBE2V2 UBFD1 UBP1 UBTF UCHL1 UGCG UGT8 UPK2 UPP1 UQCRC1 UQCRC2 UQCRFS1 UROD USH1C USP21 USP40 UST UTRN VAMP3 VAMP4 VDAC1 VDAC3 VIPR2 VNN1 VPS26A VPS26B VPS35L VPS41 VSNL1 VSX1 WASF1 WBP1L WDFY3 WDR49 WDR5B WDR75 WFDC12 WFDC5 WNK1 WNT2B WWOX XCL1 XKR5 XPO1 XPR1 XRCC6 YIPF7 YOD1 YTHDF2 YWHAB YWHAG YWHAH YWHAQ ZAP70 ZBTB11 ZBTB16 ZBTB18 ZBTB49 ZFAND6 ZIC1 ZIC4 ZMYM1 ZNF133 ZNF148 ZNF185 ZNF24 ZNF385A ZNF407 ZNF79 ZP1 ZSCAN26 ZSCAN32 ZWINT
Column: ADB-30-e70108-s002.xlsx-human_score-Ensembl_Gene_ID

Genes (1620): A2M AADAC AAMP AANAT ABAT ABCA13 ABCB1 ABCC4 ABCC8 ABHD8 ABI1 ACAA1 ACAD8 ACAP3 ACKR4 ACO1 ACOT12 ACOT2 ACOT7 ACOX1 ACP2 ACP6 ACRV1 ACSL3 ACSM3 ACTB ACTL8 ACTN2 ADAM10 ADAM9 ADARB1 ADCY2 ADCY4 ADCY5 ADCY6 ADCY8 ADCYAP1 ADD3 ADGRG1 ADH6 ADM ADNP ADRA1B ADRB1 ADRB2 ADSL ADSS2 AFF1 AFP AGPAT5 AGR2 AGR3 AGRN AGT AGTPBP1 AHR AIF1L AIP AIRE AK1 AKR1B1 ALAD ALB ALDH1A2 ALDH2 ALDOC ALOX12B ALOXE3 ALPI ALX4 AMFR AMPH ANK1 ANK3 ANKRD22 ANKRD45 ANKS1B ANLN ANXA1 ANXA3 AP2A2 AP2S1 APAF1 APBB1 APOA2 APOD APOE APP AQP1 AQP4 AQR ARC ARF1 ARF3 ARF4 ARHGAP24 ARHGAP29 ARHGAP36 ARHGAP39 ARHGDIA ARHGDIB ARHGDIG ARL2 ARL4D ARRB2 ART3 ASAH1 ASAP1 ASCL3 ASGR1 ASGR2 ATF6 ATG13 ATP1A1 ATP1A3 ATP1B1 ATP1B2 ATP1B3 ATP2B1 ATP5F1A ATP5F1B ATP5MC3 ATP5PO ATP6V0A2 ATP6V1B2 ATP6V1E1 ATXN1 ATXN10 ATXN3 AXIN2 B2M B3GAT1 B4GALNT1 B4GALT1 B4GALT3 BANK1 BAX BBLN BCHE BCL11B BCL2 BCL2L1 BCL2L11 BCL9 BDNF BHLHE23 BID BIN1 BLNK BMP5 BMP7 BNIP3 BRD3 BRINP3 BRMS1L BSCL2 BTG3 BTRC BZW2 C1QBP C1orf116 C1orf94 C4BPB C5 CA2 CACNA1A CACNA1D CACNG1 CALB2 CALCA CALM2 CALM3 CAMK2A CAMK4 CAMKV CAMP CANT1 CANX CAP2 CAPN13 CAPN2 CAPN3 CAPNS1 CAPRIN1 CAPZB CARHSP1 CARTPT CASK CASP2 CASP3 CASP4 CATSPERB CBL CBX2 CCDC3 CCDC62 CCDC90B CCK CCKBR CCL17 CCL2 CCN2 CCND1 CCNK CCNL2 CCPG1 CCR1 CCR4 CCR5 CCR6 CCS CD300A CD300C CD300E CD300LB CD33 CD38 CD3D CD3E CD3G CD44 CD55 CD7 CD82 CDC14A CDC42EP2 CDC50A CDH1 CDH17 CDH18 CDK5 CDK5R1 CDKN1A CEBPB CEBPD CEBPG CEP112 CERCAM CES2 CETN2 CFAP44 CFP CHCHD7 CHMP2A CHN2 CHPF CHRNA1 CHRNA3 CHRNA4 CHRNA7 CHRNB2 CHRND CHRNE CHRNG CHST9 CHURC1 CISD1 CKB CLCN3 CLCN4 CLDN5 CLDN7 CLEC3B CLIC4 CLINT1 CLK1 CLK2 CLN8 CLOCK CLPTM1 CLTB CLTC CLU CMPK2 CNBP CNKSR2 CNNM2 CNP CNR1 CNR2 CNTN4 CNTN6 CNTNAP2 COA4 COCH COL12A1 COL1A2 COL4A1 COL6A1 COL7A1 COPS2 COPS3 COPS4 COPZ1 COQ3 CORO1A CORT COX6C COX7A1 COX7A2 COX7B CPD CPE CPN1 CPS1 CPSF4 CPT1A CPT2 CPTP CRABP1 CRABP2 CRB1 CREB1 CREBBP CREM CRHR1 CRMP1 CRTAM CRY1 CRY2 CRYAA CRYAB CRYBB2 CRYM CSK CSRP1 CSRP3 CST3 CST6 CSTA CSTB CTAGE1 CTBP2 CTDSP2 CTLA4 CTNNB1 CTNND2 CTSL CTTN CTXN1 CUL2 CUL4B CUX2 CX3CL1 CXCL10 CXCL12 CXCL6 CXCL9 CXCR4 CYBA CYCS CYP2A6 CYP2D6 CYP51A1 CYP8B1 DAPK1 DAPK3 DAZAP2 DBH DBP DCAF16 DCHS1 DCN DCUN1D3 DDHD2 DDIT4 DDIT4L DDR1 DDX3X DDX5 DDX6 DEAF1 DEDD DEFB1 DEK DGKB DGKD DIPK2A DIS3L DKK2 DLD DLG2 DLG4 DLGAP3 DLGAP5 DLK1 DLX1 DMC1 DNAH10 DNAJB1 DNAJB14 DNASE1L3 DNM1L DNPH1 DNTTIP2 DOK6 DPF2 DPM1 DPP4 DPYSL2 DRD1 DRD2 DRD3 DRD4 DSC2 DUSP14 DUSP26 DUSP4 DUSP5 DUSP6 DUSP8 DUT DYNC1I1 DYNLL1 DYNLL2 E2F2 E2F7 E2F8 E4F1 EBI3 EDIL3 EEF1G EFEMP1 EFNB3 EGFR EGLN3 EGR1 EGR2 EGR4 EHBP1 EHD1 EHF EHMT1 EIF1AY EIF2B1 EIF2B4 EIF4E EIF4EBP1 EIF5A ELAVL4 ELK3 ELOC ELOVL2 ELOVL3 EML1 EMP1 ENO1 ENO2 ENO3 ENPP2 ENPP5 ENPP6 EPB41L4B EPHA4 EPHB1 EPHX1 EPX EQTN ERBB3 ERI2 ERRFI1 ERVFRD-1 ESR1 ETFA ETV5 EXOSC10 EYA1 FAAH FABP1 FABP3 FABP5 FABP7 FAIM2 FAM107A FAM162A FAM184B FAM219B FAM53A FAN1 FASLG FCAMR FCHO1 FDFT1 FERD3L FEZ1 FGF2 FGL1 FHOD3 FIGN FKBP5 FKTN FLI1 FMO1 FMO3 FN1 FNTA FOS FOSB FOSL1 FOSL2 FOXB1 FOXB2 FOXD2 FOXG1 FOXP1 FOXR1 FPR3 FRRS1L FRZB FSCN1 FTH1 FXYD7 FYN FZD9 GAA GABBR1 GABBR2 GABPA GABRA1 GABRA2 GABRA4 GABRB1 GABRB2 GABRG1 GABRG2 GAD1 GAD2 GADD45A GADD45G GAL GALC GALR2 GAP43 GAPDH GAR1 GAS1 GATA6 GATM GCH1 GCLC GCLM GCM1 GDA GDF1 GDNF GEM GEMIN4 GFAP GJA1 GJA4 GJA5 GJB2 GJB3 GJB4 GJB5 GJD2 GK2 GKN1 GLB1L2 GLB1L3 GLOD4 GLRX GLT6D1 GLTP GLUD1 GLUL GNA11 GNA14 GNAI1 GNAI2 GNAO1 GNAQ GNAT2 GNB1 GNB5 GNG3 GNPDA2 GNRH1 GOLIM4 GORASP1 GOSR1 GOT1 GPD1L GPD2 GPM6A GPM6B GPR37 GPR50 GPR87 GPX1 GPX4 GRB2 GRIA1 GRIA2 GRIA4 GRID1 GRIK1 GRIK5 GRIN1 GRIN2A GRIN2C GRIN2D GRINA GRIP1 GRK2 GRK6 GRM2 GRM5 GSC GSN GSS GSTA2 GSTA5 GSTCD GSTM4 GSTM5 GSTP1 GTF2H3 GUCY2D GUF1 GZF1 H2AC18 H2AX HAL HAO1 HAP1 HARS1 HBA1 HBA2 HBD HCN2 HDHD2 HEATR1 HES1 HES7 HEXA HGS HHEX HHLA1 HIF1A HINT1 HLA-C HLA-DRA HLA-DRB1 HLA-DRB3 HLA-DRB4 HLA-DRB5 HMBS HMGA1 HMGB3 HMGCR HMHB1 HMMR HMOX1 HNRNPA2B1 HNRNPDL HNRNPH2 HOMER1 HOMER2 HOXA9 HOXB1 HOXB2 HOXB3 HOXB4 HOXB5 HOXB6 HOXB7 HOXB8 HOXB9 HP HPCAL1 HPS5 HRH4 HSP90AB1 HSPA13 HSPA1A HSPA1B HSPA2 HSPA4 HSPA5 HSPA8 HSPB1 HSPB2 HSPB3 HSPD1 HSPH1 HTR1B HTR1F HTR2A HTR2C HTR7 HTRA1 ICAM4 ID2 IFI16 IFITM3 IFT88 IGDCC3 IGF1 IGF1R IGF2 IGFBP2 IGHMBP2 IGL IKBKB IKZF1 IL10RA IL12B IL16 IL18 IL1R1 IL5RA IL6R IL7 IMPACT INA INCENP INSL3 INTS11 INTS12 INVS IPMK IPO11 IREB2 IRF9 IST1 ITGA6 ITGB1 ITGB1BP1 ITGB1BP2 ITGB2 ITGB6 ITM2A ITPKA ITPKB JADE2 JAK2 JMJD6 JPT1 JUN JUNB JUP KALRN KAT14 KAT2B KCMF1 KCNA1 KCNA6 KCNB1 KCNC1 KCNC2 KCND2 KCNE3 KCNG1 KCNH5 KCNJ10 KCNJ11 KCNJ6 KCNK12 KCNMA1 KCNS1 KDM4A KL KLC2 KLF10 KLF15 KLF4 KLF9 KLK6 KLRG1 KMO KMT2A KMT2E KMT5A KPNA1 KRR1 KRT18 KRT6C KRTAP5-1 KRTAP5-2 KRTAP5-3 KRTAP5-4 KRTAP5-5 LAMA3 LAMB1 LAMP1 LAMP2 LANCL1 LBP LCN1 LDB2 LDHA LDHB LECT2 LENG8 LGALSL LHX1 LIG3 LIMK1 LIMS1 LIN7A LINGO2 LIPC LMO2 LMO3 LPAR1 LPIN1 LPO LPXN LRCH4 LRP4 LRRN1 LRSAM1 LSM11 LSP1 LTBP3 LTF LUM LUZP1 LYRM1 LYZ MAD1L1 MAFF MAFG MAG MAL MAL2 MAN2A1 MAOA MAOB MAP1A MAP1B MAP2 MAP2K1 MAP4 MAPK1 MAPK10 MAPK14 MAPK3 MAPK6 MAPK8 MAPK9 MAPRE3 MAPT MAST2 MATR3 MBP MC4R MCF2L MCTP2 MDH1 MDH2 MDK MECOM MED12L MED28 MEF2C MEIS1 MEOX2 MFSD2A MGMT MGP MICAL2 MIOS MIPOL1 MIS18BP1 MITF MKS1 MLC1 MME MMP14 MOB2 MOBP MOCS3 MOG MPDZ MPHOSPH8 MPL MPO MPZ MPZL2 MRM3 MRPL17 MRPL23 MRPL48 MRPS2 MRPS23 MS4A1 MST1 MT-CO1 MT-CO3 MT-CYB MT-ND1 MT-ND2 MT-ND3 MT-ND4 MT-ND5 MT1X MT2A MT3 MT4 MTG2 MTMR10 MUC15 MUS81 MYCL MYD88 MYL1 MYL3 MYO5A MYO6 MYT1 MYT1L MZF1 N4BP2 NAA15 NACC1 NACC2 NAIP NAPA NAPB NCAM1 NCKAP1 NCS1 NDRG1 NDRG2 NDST1 NDUFAB1 NDUFS1 NDUFS4 NDUFV2 NEDD4 NEDD4L NEFH NEFL NEFM NEGR1 NEK2 NEK3 NEK6 NEK7 NELL2 NET1 NETO2 NF1 NFASC NFIA NFIB NFKB1 NFKBIA NFX1 NIBAN2 NINJ2 NIT1 NKTR NKX2-1 NKX2-2 NNAT NNMT NOG NOVA1 NPAS2 NPAS3 NPHP3 NPTX1 NPTX2 NPTXR NPY NR1I3 NR2F1 NR3C1 NR4A1 NR4A2 NR4A3 NR5A1 NRCAM NRGN NRIP1 NRP1 NSDHL NSF NSMAF NSUN7 NT5M NTF3 NTRK2 NTRK3 NTSR1 NTSR2 NUCKS1 NUCLEOLIN NUDT3 NUDT4 NUP58 NXT1 OAT OBP2A OCA2 ODC1 OLFM1 OMG ONECUT1 OPRD1 OPRK1 OPRL1 OPRM1 OR10V1 OR4D1 OR4D2 OR4F15 OR4F6 OR5AK2 OSBP OSBPL1A OTUB1 OXT P2RY12 P2RY13 P2RY14 P4HA1 PAEP PAFAH1B1 PAK3 PAM PARK7 PARP4 PATL1 PAX5 PAX8 PBX3 PBXIP1 PC PCK1 PCM1 PCP4 PCSK1N PCSK2 PCSK5 PCSK6 PCSK7 PDC PDE1B PDE1C PDE4A PDE4D PDE6G PDHB PDIA3 PDIA6 PDK4 PDP1 PDPK1 PDXK PDYN PEBP1 PELI2 PENK PER1 PER2 PER3 PFDN2 PFKFB2 PFKP PFN1 PGK1 PGLYRP1 PGM2L1 PHB2 PHLDB1 PHPT1 PHTF1 PI3 PI4K2A PI4KA PIBF1 PIERCE1 PIGH PIGR PIK3IP1 PIPOX PITPNM1 PITPNM2 PJA2 PKD2L2 PKM PKP4 PLA2G1B PLAAT3 PLAC8 PLAU PLCB1 PLCE1 PLCG1 PLD2 PLD3 PLEKHF1 PLIN2 PLK1 PLLP PLP1 PLPBP PLPP1 PLPP2 PLPPR3 PLSCR3 PMEPA1 PML PMP2 PMP22 PNN PNP POLB POLD2 POLR2A POLR2M POP4 POSTN PPAN PPARGC1A PPM1B PPM1G PPME1 PPP1CA PPP1CB PPP1CC PPP1R14C PPP1R1A PPP1R1B PPP1R2 PPP1R26 PPP2CA PPP2CB PPP2R2C PPP2R5C PPP3CA PPP3CB PPP3R2 PPP4R4 PQBP1 PRDX2 PRDX5 PRDX6 PRG3 PRH1 PRKACB PRKAR1A PRKAR1B PRKCA PRKCE PRKCG PRKCZ PRKG2 PRLHR PRODH PROK2 PRRC2A PRRX1 PSAP PSMA4 PSMB2 PSMB4 PSMB6 PSMB7 PSMD11 PSME4 PTAFR PTCH2 PTDSS2 PTEN PTF1A PTGDS PTGS2 PTK2 PTK2B PTN PTP4A1 PTPA PTPRA PTPRK PTPRN PTPRU PTTG1IP PURA PYGM PZP QDPR RAB11B RAB27A RAB31 RAB33A RAB3A RAB3B RAB3IP RAB6A RAC2 RACK1 RAD23B RAD51 RAD51C RAF1 RAN RAP1B RAPGEFL1 RASA2 RASAL1 RASGRP1 RB1 RBM45 RBP2 RBP4 RCAN2 RETREG2 RFLNB RFNG RFTN1 RGS12 RGS3 RGS4 RGS5 RGS9 RHOBTB3 RHOU RILPL1 RILPL2 RIMS3 RNASEK RNF111 RNF125 RNF213 RNH1 ROPN1L RP1 RPIA RPL12 RPL14 RPL23A RPL27A RPL28 RPL3 RPL30 RPLP0 RPN2 RPRM RPS10 RPS15A RPS28 RPS29 RPS6KA1 RPS6KA5 RPS6KB2 RPS9 RPSA RPSA2 RRM2 RRS1 RTN1 RUNX2 RXRG RYK RYR3 S100A5 S1PR2 S1PR3 SALL3 SAMHD1 SBNO1 SCARB1 SCG2 SCG3 SCHIP1 SCMH1 SCN11A SCN1B SCN2B SCN4B SCN5A SCN8A SDC2 SEC31A SECISBP2 SELENOP SEMA3C SEMA6B SEMG1 SEMG2 SERF1A SERPINA1 SERPINA10 SERPINA3 SERPINA6 SERPINF1 SERPINI2 SERTAD3 SESN1 SESN2 SEZ6 SEZ6L SF3B1 SF3B4 SFMBT1 SFPQ SFRP1 SFTPB SGCB SGCE SGK1 SGK3 SH2B3 SH2D1B SH2D5 SHROOM3 SIGMAR1 SIPA1 SIRPA SLC10A1 SLC12A3 SLC14A1 SLC17A1 SLC1A2 SLC1A3 SLC22A6 SLC25A37 SLC25A46 SLC2A1 SLC2A2 SLC2A8 SLC30A1 SLC30A4 SLC30A5 SLC32A1 SLC35B1 SLC35B4 SLC3A2 SLC40A1 SLC4A2 SLC4A3 SLC4A7 SLC5A12 SLC6A1 SLC6A2 SLC6A3 SLC6A4 SLCO1A2 SLN SLPI SLX9 SMARCD1 SMIM12 SMIM29 SMN1 SMN2 SMPD2 SMPDL3A SNCA SNCB SNCG SNRNP35 SNX18 SNX27 SNX5 SOAT1 SOCS7 SOD1 SOD2 SOX1 SOX10 SOX2 SOX9 SPARC SPATA46 SPG21 SPIN1 SPOCK1 SPOCK2 SPP1 SPSB1 SPTBN1 SPTBN2 SRSF1 SRSF10 SRSF6 SRSF7 SSR4 SSTR1 SSTR2 SSX2IP ST13 ST14 ST18 ST3GAL6 ST6GALNAC5 ST8SIA3 STK25 STMN1 STMN2 STX1A STX1B STX3 STXBP2 SUCLG1 SUCLG2 SUFU SULT1A1 SULT1A2 SUMO3 SUPT4H1 SURF1 SV2B SVOP SYK SYN1 SYN2 SYNM SYP SYT1 SYT11 SYT16 SYT17 SYT3 SYT4 SYT5 SYT6 TAC1 TAC3 TACR1 TACSTD2 TAF7 TAGLN3 TALDO1 TBR1 TBX10 TBX15 TBX2 TBX4 TBXT TC2N TCEAL8 TCF12 TCL1A TCTN2 TENM2 TF TFAM TFAP2B TFAP4 TFPI2 TFRC TGFB1 TGFBR3 TH THBS1 THG1L THRB THY1 THYN1 TIAM1 TIMM10B TIMP1 TIMP2 TIMP3 TIMP4 TIPIN TJP2 TKT TLCD3A TLK2 TLL2 TM9SF2 TMA16 TMC1 TMED10 TMED7 TMEM259 TMOD2 TMOD3 TMPO TMPRSS2 TMPRSS4 TMSB10 TMX1 TNC TNF TNFRSF12A TNFRSF21 TNFRSF9 TNIK TNNC1 TNNI1 TNNT1 TNNT2 TNNT3 TOB1 TOMM70 TP53 TP53BP2 TP53INP1 TP53INP2 TPH1 TPI1 TPM1 TPM2 TPT1 TRA2A TRABD2A TRAF3 TRAPPC1 TRAPPC13 TRH TRIB2 TRIM13 TRIM28 TRIM59 TRIP10 TRIT1 TRNT1 TRPM1 TSPAN13 TSPAN5 TSPOAP1 TTR TUBA1A TUBA3C TUBA3D TUBA4A TUBB2B TUBGCP2 TUBGCP4 TULP1 TULP4 TWIST1 TWNK TXN TXNIP TXNL4A TXNRD3 TYR UBA52 UBALD1 UBC UBE2D1 UBE2D3 UBE2I UBE2J1 UBE2J2 UBE2M UBE2N UBE2V2 UBFD1 UBP1 UBTF UCHL1 UGCG UGT8 UPK2 UPP1 UQCRC1 UQCRC2 UQCRFS1 UROD USH1C USP21 USP40 UST UTRN VAMP3 VAMP4 VDAC1 VDAC3 VIPR2 VNN1 VPS26A VPS26B VPS35L VPS41 VSNL1 VSX1 WASF1 WBP1L WDFY3 WDR49 WDR5B WDR75 WFDC12 WFDC5 WNK1 WNT2B WWOX XCL1 XKR5 XPO1 XPR1 XRCC6 YIPF7 YOD1 YTHDF2 YWHAB YWHAE YWHAG YWHAH YWHAQ ZAP70 ZBTB11 ZBTB16 ZBTB18 ZBTB49 ZFAND6 ZIC1 ZIC4 ZMYM1 ZNF133 ZNF148 ZNF185 ZNF24 ZNF385A ZNF407 ZNF79 ZP1 ZSCAN26 ZSCAN32 ZWINT
Column: ADB-30-e70108-s002.xlsx-human_score-Gene_Symbol

Paper: PMC12690404
